Paper: PMC9839744
Gene lists read by software from the paper's tables and supplementary files (Rummagene). Names were converted to human gene symbols, whatever the organism studied; row order is not kept.

Column: 41598_2023_Article_27885.nxml--Target
Caption: core targets, the size of which is based on the degree of value (Table **1**)  The degree of value of PPI networksVDRCYP1A1CYP3A4GSK3BHDAC3TLR9NR1H4G6PDNOX1HDAC5ADRB2GPBAR1CYP1A2CYP2D6HDAC9CTSDHCAR2RORA
Genes (18): CXCL8, PTGS2, HDAC2, AHR, MAPK14, HDAC1, AKT1, IL2, IL6, NFE2L2, MAPK8, JUN, PPARG, MAPK1, CASP3, EGFR, RELA, TLR4

Column: 41598_2023_Article_27885.nxml--Target_1
Genes (18): HDAC5, CYP3A4, CTSD, TLR9, RORA, VDR, NOX1, CYP2D6, G6PD, HDAC3, GPBAR1, HCAR2, ADRB2, HDAC9, GSK3B, NR1H4, CYP1A2, CYP1A1
